Paper: PMC8648735
Source: Rummagene, which extracts columns of genes from supplementary tables. Genes are given as human symbols even where the study used another organism, and not in the table's order.

Column: 41467_2021_27427_MOESM8_ESM.xlsx-Supplementary_Data_5-Unnamed_10
Caption: CD4+ T cells did not result in any significant finding (all FDR-adjusted p > 0.0**5**)  Supplementary Data 5
Genes (5): DIP2C, HLA-DQB1, HLA-DRB1, HLA-DRB5, TSBP1

Column: 41467_2021_27427_MOESM6_ESM.xlsx-Supplementary_Data_3-Unnamed_9
Caption: cis-mQTLs had a similar direction of effect in all three datasets (92.4%) (Supplementary Fig. **3**)  Supplementary Data 3
Genes (8): CYP24A1, EIF3B, RMI2, SLC12A5, TEAD2, TMEM25, TRMO, ZNF746

Column: 41467_2021_27427_MOESM7_ESM.xlsx-Supplementary_Data_4-Unnamed_10
Caption: taken from the discovery phase of the recent MS GWAS2 performed using data from **4**  Supplementary Data 4
Genes (8): HLA-DQA1, HLA-DQA2, HLA-DQB1, HLA-DRA, HLA-DRB1, HLA-DRB5, PRKCA, TSBP1
